Source: Rummagene, which extracts columns of genes from supplementary tables. Genes are given as human symbols even where the study used another organism, and not in the table's order.

Genes (6): C2, C3, C4A, C5, C6, C7
Column: polymers-16-00397.nxml-Table_2-Core; polymers-16-00397.nxml-Table_3-Core

Paper: PMC10857286
